Paper: PMC6777560
Gene lists read by software from the paper's tables and supplementary files (Rummagene). Names were converted to human gene symbols, whatever the organism studied; row order is not kept.

Column: v1.xml-Table_1-PDX_CRC_ID
Genes (14): ADCY2, CDKN2A, EP300, FOXA1, KLF5, KMT2C, MERTK, MTOR, MYH10, NUP98, SETD2, SYNE1, SYNE2, ZFR2

Column: v1.xml-Table_2-PDX_CRC_ID
Genes (17): ADCY2, CDKN2A, EP300, FOXA1, KLF5, KMT2C, KMT2D, MERTK, MTOR, MYH10, NUP98, PIK3CA, SETD2, SYNE1, SYNE2, TP53, ZFR2
